Gene lists read by software from the paper's tables and supplementary files (Rummagene). Names were converted to human gene symbols, whatever the organism studied; row order is not kept.

Genes (342): A2M ACOX1 ADAM17 ADI1 ADISSP ADNP AFMID AHCY ALB AMBP AMFR ANP32E AP2S1 APH1A APOA1 APOA2 APOB APOC1 APOE ATAD2 ATP1B1 ATP5F1D ATP5F1E ATP5IF1 ATP5MC1 ATP5MC3 ATP5MG ATP5MK ATP5PD ATP5PF ATP5PO AURKA B4GALT1 B4GALT3 BCAM BCL2L12 BEX1 BEX3 BIRC5 BTF3 C1QBP C1orf56 C22orf39 C2orf68 CALCA CALR CAPZA2 CBX6 CCDC167 CCT3 CD320 CD99 CDC42 CDC42SE1 CENPF CENPM CENPW CHCHD10 CHD1L CKB CKS1B CKS2 CNOT9 COL2A1 COPS9 COX5A COX6B1 CPS1 CTNNAL1 CTNNB1 CYC1 DDT DMKN DTYMK DUT ECH1 EEF1D EIF1AY EIF2S3 EIF3E EIF3H EIF3L EIF4A1 EIF5A EIF5AL1 EMC6 ENSA ENY2 ETFB ETV5 EXOSC4 FBL FCGRT FGL1 FKBP11 FKBP1A FN1 FOXP1 GAMT GCSH GNL3 GOLIM4 GP2 GPBP1 GSTT1 GTPBP4 H2AZ1 H3-3B H4C3 HEBP1 HELLS HIGD2A HINT1 HMGB1 HMGB2 HMGB3 HMGN3 HNF4A HNRNPA1 HNRNPAB HNRNPDL HNRNPH1 HSPA4 HSPD1 HSPE1 IGF2 IGFBP5 INSR ISOC2 JPT1 KPNB1 LAPTM4B LARS1 LIX1L LRRC75A LSM7 MDM4 MIF MIMS2 MKKS MLF2 MRPL12 MRPL13 MRPL22 MRPL23 MRPL27 MRPL36 MRPL41 MRPL51 MRPL52 MRPL58 MRPS12 MRPS21 MRPS26 MRPS7 MYDGF NAA38 NDUFA13 NDUFA2 NDUFA6 NDUFAF2 NDUFAF6 NDUFB1 NDUFB9 NDUFC1 NDUFS2 NDUFS4 NDUFS6 NDUFV3 NEDD8 NHP2 NME1 NME4 NOP10 NOP16 NOP53 NOP56 NOSIP NPM1 NPM3 NT5C NUCLEOLIN NUP155 OAT PABPC1 PCBD1 PCLAF PCNA PEG10 PFDN2 PFDN4 PFN1 PHB1 PHB2 PHPT1 PIH1D1 PLA2G2A POLR2K POLR3GL POLR3K PPP1CB PPP3CA PRDX2 PRKDC PRMT1 PSMB4 PSMB5 PSMB6 PSMD4 PTPRS PTTG1 RACK1 RAD21 RANBP1 RBM8A RGS10 RPL10A RPL13A RPL14 RPL17 RPL18 RPL19 RPL21 RPL22L1 RPL23 RPL26 RPL27 RPL29 RPL3 RPL32 RPL34 RPL35 RPL36 RPL37 RPL39L RPL4 RPL5 RPL7 RPL8 RPS10 RPS14 RPS16 RPS19 RPS21 RPS23 RPS24 RPS26 RPS27 RPS27A RPS28 RPS3A RPS4Y1 RPS5 RPS6 RPS7 RPS9 RRBP1 RREB1 RRM2 SAR1A SEC11A SEC11C SELENOW SERPINA1 SERPINF1 SET SFXN1 SINHCAF SKA2 SLC12A2 SLC25A6 SLC7A2 SMIM26 SNRPB SNRPD1 SNRPD3 SNRPE SNRPG SNU13 SORD SPAG7 SPOCK2 SRA1 SREK1IP1 SRP14 SRSF2 SRSF3 SRSF6 SRSF7 SSR3 ST13 STMN1 STRAP SUB1 SUMF2 SUMO2 TAF9 TBCA TBCB TFAM TFPI THAP5 TIMCC TIMM13 TIMM8B TM4SF1 TM4SF5 TMA7 TMED4 TMEM160 TMEM230 TMEM256 TMEM97 TOMM22 TOMM40 TOMM5 TOP2A TP53 TPM1 TSHZ2 TSPAN4 TSPYL1 TTR TUBB U2AF1 UBE2C UBE2I UBE2L3 UBE2V2 UFC1 UQCC3 UQCC5 UQCR10 UQCRFS1 UTP23 VMP1 WDR43 WDR72 WTAP XBP1 YWHAE ZNF706
Column: 12920_2024_1859_MOESM1_ESM.xlsx-Table_S1-Supplementary_Table_1_Sample-specific_genes_by_performing_differential_gene_expression_analysis

Genes (290): AAK1 AK1 AKR1B1 ALKBH7 ANO10 AQP3 ARL6IP4 ARPC1B ARPC5L ATOX1 ATP6V1F AVPI1 BAG1 BBLN BCL7C BID BLOC1S1 BRI3 C12orf57 C19orf53 C1orf122 C1orf35 C3 CALD1 CALHM6 CAPNS1 CARD19 CAST CAVIN3 CCDC124 CCDC85B CCDC88B CD163L1 CD74 CDKN2A CEP164 CFAP45 CHI3L1 CISD3 CITED4 CKLF CLDN2 CLEC2B CLEC2L CLPP CLTB CMSS1 CNPY2 COL6A1 COL6A2 COX14 CRACR2B CRIP1 CRIP2 CSAG1 CSN3 CTAG2 CXCL1 DDA1 DEFB1 DMAC1 DMBT1 DPM3 DUSP23 EDF1 EIF2AK4 EIF2S2 EIF3J EIF5B ELOB ELOF1 EMP3 FAM174C FAM89B FAU FBXO2 FDCSP FDX2 FERMT1 FIBP FIS1 FLAD1 FTH1 G0S2 GAGE2A GCHFR GNAI2 GNG11 GPATCH4 GPX1 GPX3 GPX4 GUK1 GYPC HAGHL HOOK2 HP HPD HRAS IARS2 IFITM2 IFITM3 IL32 IL33 ISG15 ITGA5 JOSD2 JTB KIF22 KLRC1 LAGE3 LAMTOR2 LGALS1 LMO4 LRP1 LSM10 LSP1 LTC4S MCL1 MCOLN1 MCRIP2 MESP1 METAP2 METRN METTL26 MFSD2A MICOS13 MIDN MIEN1 MRPL24 MRPL4 MRPL54 MRPL55 MRPS34 MSRB2 MT1A MT1E MT1F MT1G MT1M MT1X MT2A MTPN MUC6 MYL6B MZT2A MZT2B NAA10 NAXE NDUFAF3 NDUFAF8 NDUFB10 NDUFB2 NDUFS7 NENF NFIB NFIC NINJ1 NME3 NMT1 NNMT NUCKS1 OAZ1 OAZ3 OCIAD2 ORM1 ORM2 PARP1 PDCD11 PDCD5 PDK4 PGP PHLDA2 PIN1 PLP2 PMVK POLR2I POLR2J POLR2J3 POLR2L POP7 PPP1R14B PPP1R16A PPP1R35 PRDX6 PSMA7 PSMG4 PTMS PTRH1 PYCARD RAB13 RALBP1 RARRES2 RBM39 RBP5 REX1BD RHOD RINL RNF145 RPL10 RPL12 RPL13 RPL18A RPL24 RPL27A RPL28 RPL31 RPL36A RPL37A RPL41 RPL7A RPLP0 RPLP1 RPLP2 RPS11 RPS12 RPS15 RPS15A RPS18 RPS19BP1 RPS2 RPS4X RPSA RPSA2 RRAS RTF1 S100A1 S100A13 S100A16 S100A8 S100A9 SAA1 SAA2 SCO2 SEC61B SELENOM SERF2 SH3BGRL3 SIGIRR SKP2 SLC25A1 SLC27A5 SMIM29 SMIM41 SNCG SNRNP25 SNRPF SNX10 SOD1 SOD2 SQSTM1 SRM SSNA1 ST3GAL5 STUB1 SURF1 SURF2 SYNGR2 TAF10 TAGLN2 TESC TFPI2 THEM4 TIMM44 TIMP1 TMEM147 TMEM205 TMSB10 TMSB4X TNFAIP2 TNS4 TOMM20 TOMM7 TRIR TRMT6 TSPO TSR3 TUSC2 TXN TXNL4A TYMP UBA52 UBE2M UBL5 UQCRH UQCRQ WDR83OS WFDC2 ZNF580 ZNF593
Column: 12920_2024_1859_MOESM1_ESM.xlsx-Table_S1-Unnamed_7

Genes (544): AAMDC ABCE1 ACOT13 ACSL1 ACTG1 ADGRF1 ADIRF ADK ADORA2B AHNAK AHNAK2 AIMP1 AIP AKAP9 AKR1A1 AKR1C1 ALCAM ALDH1A3 ALDOA ALDOC ALG8 ALOX15B ANAPC15 ANGPTL4 ANKRD22 ANP32A ANXA1 ANXA2 AP2M1 AP3S1 APEX1 APRT ARHGAP18 ARHGDIB ARL4A ARL4D ARLN ARPP19 ARRDC1 ASPH ATP1A1 ATP1B3 ATP5F1B ATP5PB AZGP1 BAG3 BAIAP2L1 BBX BCAS4 BCKDK BDP1 BET1 BIK BIRC3 BKGD BLCAP BLVRA BLVRB BNIP3L BPTF BTF3L4 BUD31 BZW2 C15orf40 CALM1 CAMLG CAPN1 CAPZB CASP14 CCDC25 CCDC90B CCL20 CCND1 CCNI CCT5 CCT7 CCT8 CD14 CD36 CD82 CD9 CDA CDK2AP2 CEBPB CEBPD CEP57 CETN2 CETN3 CFAP97 CFDP1 CHCHD6 CHMP5 CHORDC1 CHURC1 CIB1 CIMAP3 CINP CLDN1 CLINT1 CLIP1 CLMB CLNS1A CMTM7 COA4 COL7A1 COMT COMTD1 COPS6 CORO1B COTL1 CPE CREG1 CSNK1E CSTA CSTB CTNNBIP1 CTSC CTSD CTTN CWC15 CXCL8 CXXC5 CYP4X1 DARS1 DCTN2 DCXR DDIT4 DDX5 DEGS2 DHCR7 DHRS4L2 DHX36 DKK1 DNAJA2 DNAJB1 DNAJB11 DNALI1 DPCD DSG2 DSP DST DSTN DUSP1 DYNLT2B EBP ECE2 ECHS1 EEF2 EFHD2 EGFR EHF EID1 EIF2A EIF3A EIF3I EIF4A2 EIF4A3 EIF4B EIF4EBP1 EIF4G1 EMP1 EMP2 ENDOD1 ENO1 ERC2 ERCC1 EREG ERG28 ERO1A ETS2 EXOSC7 FABP5 FADD FAM110A FASN FBXO21 FDFT1 FDPS FGFBP1 FGFR3 FKBP3 FKBP5 FOXJ1 FSCN1 FXR1 FXYD3 FXYD5 FYTTD1 GABARAPL2 GCNT3 GGCT GHITM GIPC1 GLRX3 GLTP GLUL GMPR2 GNB2 GPR87 GRPEL1 GSDMD GSPT1 GSTO1 GSTO2 GSTP1 GTPBP6 H1-2 H2AC6 H2AC8 H2AJ H2BC12 H2BC5 HCFC1R1 HIF1A HIKESHI HILPDA HK1 HLA-E HMG20B HMGA1 HMOX2 HNRNPC HNRNPH3 HPCAL1 HSD17B8 HSP90AB1 HSPB1 HTRA1 ID1 ID3 IFT22 IGF2BP2 IGFBP7 IK IL18 IL20RB IMMT IMPA2 IMPDH2 IRF2 ITGA6 ITGB4 JAK1 JRKL JUP KCNN4 KLK6 KNOP1 KRT15 KRT16 KRT18 KRT19 KRT5 KRT6A KRT7 KRT8 KRTCAP3 LAMB3 LAMTOR1 LAMTOR4 LDAF1 LDHA LDHB LETM2 LGALS3 LITAF LMNA LMTK3 LSR LTA4H LY6D LY6E MAGEA3 MAOA MAP3K13 METTL23 MFGE8 MGST1 MIF4GD MILR1 MKNK2 MLF1 MMAB MMP28 MNAT1 MORF4L1 MPLKIP MRFAP1 MRPL10 MRPL21 MRPL40 MRPL48 MRPS10 MRPS18B MRPS6 MSMO1 MTHFD2 MTURN MUC1 MYBPC1 MYC MYEOV NAP1L1 NAPRT NBEAL1 NDFIP1 NDUFB5 NDUFC2 NDUFS8 NDUFV1 NETO2 NFKBIA NIPSNAP1 NOB1 NOL3 NOL7 NPW NRDC NSA2 NSD3 NSMCE1 NUDCD2 NUDT21 NUDT8 OCIAD1 OLA1 OXLD1 P4HA1 PA2G4 PADI3 PAK1 PAK2 PARL PDAP1 PDCD10 PDXK PEDS1 PERP PGAM1 PGLS PHF3 PHLDA1 PHLDA3 PIGP PIM3 PITX1 PKM PKP3 PLA2G12A PLAT PLIN2 PLLP PLPP2 POLD2 POLD4 POLR1D POLR2E POLR2G POLR2H PPA1 PPA2 PPFIA1 PPIC PPL PPME1 PPP1CA PRDX1 PRDX5 PRMT2 PRNP PROM2 PRRG4 PRSS21 PRSS23 PRXL2A PSCA PSMA4 PSMC1 PSMC5 PSMD11 PSMD2 PSMD7 PSME1 PSME2 PTGES PTK2 PTMA PYGB PYURF QPRT RAB25 RAB34 RAB38 RAB6A RAC3 RAD50 RAN RCC1 RDX REEP3 REEP5 RFC1 RHCG RHOC RIPOR2 RNASEH2C RNF13 RPA3 RPL11 RPL15 RPL35A RPL6 RPL9 RPS3 RPS6KB2 RPS8 RSF1 RSL1D1 RSL24D1 RSRC1 RTCB RTF2 RTN4 RTRAF S100A11 S100A14 S100A2 S100A6 S100P SACK1A SAT1 SCPEP1 SCRN2 SDHAF3 SDHB SEC14L1 SERBP1 SERINC2 SERPINB5 SF1 SF3B6 SFN SH3GLB1 SH3YL1 SKP1 SLC16A3 SLC25A37 SLC25A4 SLC25A5 SLC33A2 SLPI SLTM SMARCA5 SMC3 SMS SNF8 SNX6 SPCS2 SPCS3 SPINT1 SPIRE1 SPRR1B SPTSSA SQOR SRCAP SRD5A3 SRI SRP72 SRSF9 STAMBP STAP2 STEAP1 STK17A STK39 STN1 SUDS3 SULT1B1 SYT8 TACC2 TACSTD2 TAF1D TAF7 TALDO1 TAX1BP1 TCEAL4 TECR TFAP2A TFCP2L1 THAP12 TINAGL1 TLCD1 TLR2 TM2D3 TM7SF2 TMA16 TMED10 TMEM126A TMEM126B TMEM134 TMEM165 TMEM40 TMEM42 TMOD3 TNFRSF12A TNNI2 TNNT1 TP53I3 TPD52L1 TRAPPC6A TRIM29 TRIM47 TSC22D3 TSKU TSPAN1 TSPO TSTD1 TTC1 TTC3 TUBB6 TUFM TUT4 UBC UBE2D3 UBE2E2 UBE2L6 UBXN1 UFD1 UNC93B1 UPP1 UQCC2 UQCRC2 VAPA VDAC2 VMA21 WASF2 WWTR1 XRCC5 YBX3 YY1 ZBTB38 ZMAT2 ZNF106 ZNF22 ZNF511
Column: 12920_2024_1859_MOESM1_ESM.xlsx-Table_S1-Unnamed_14

Genes (410): AAMP ACP1 ACSS1 ACTB ACYP1 AGR2 AGTRAP AIG1 AKR1B10 AKR1C3 ALG5 ANAPC16 ANXA13 ANXA4 ANXA5 ANXA7 AOPEP ARF4 ARL1 ARL11 ARL6IP1 ARPC3 ARPC4 ATF7IP2 ATP5F1A ATP5F1C ATP5ME ATP5MF ATP5MGL ATP5MJ ATP6V0D1 ATP6V0E1 ATP6V1D ATRAID AUP1 AURKAIP1 B2M BAD BANF1 BCAP31 BCL2L1 BCL2L11 BRK1 BRMS1 BUD23 C12orf75 C14orf119 C17orf75 C19orf33 C6orf132 CA2 CALM2 CAMTA1 CAPG CAPN11 CAPS CCDC28A CCDC74A CCDC74B CCNL2 CD44 CD55 CD59 CDC26 CDH1 CDH12 CFAP126 CFAP144 CFAP276 CFAP36 CFAP53 CFAP77 CFAP90 CFAP95 CFL1 CHCHD1 CHCHD2 CHID1 CHMP2B CHMP3 CHPF CIAO2B CIMIP1 CISD2 CLDN3 CLDN4 CLDN7 CLIC1 CLN5 CLTA CMC2 CMPK1 CMTM6 CNDP2 CNFN CNPY3 COA3 COA5 COMMD6 COQ9 COX16 COX4I1 COX6A1 COX7B COX8A CREB3 CSNK2B CTSA CTSH CYB561 CYB5A CYB5B CYBA CYCS CYSTM1 DAD1 DBI DDOST DFFA DGUOK DHRS7 DNAJC15 DNAL4 DPY30 DRAM2 DYNC2I2 DYNLRB1 DYNLRB2 DYNLT1 EAPP EBPL EEF1B2 EFHC1 EIF1 ELOC EPCAM ERGIC1 ERGIC3 ERH ERLN ERP29 ESPN ETFA EZR FAAP20 FABP1 FAM229B FBXO22 FKBP2 GAS6 GDI2 GGH GLO1 GLOD4 GNAS GNB1 GOLGA7 GON7 GPX2 GTF2E2 GTF2H5 GTF3A H1-0 HERPUD1 HEXA HIGD1A HINT2 HLA-A HLA-B HLA-C HNRNPF HPGD HSBP1 HSD17B10 HSD17B11 HSD17B12 HSD17B2 HSP90B1 HSPA5 HTATIP2 IDH1 IDH2 IDI1 IFI27 IFI27L2 IFT57 IFTAP INO80C INTS11 ISCA2 ITM2B ITM2C KIAA2013 KIF9 KLHDC2 KRT10 KRT81 LAMP1 LAPTM4A LCN2 LGALS3BP LGALS4 LRP1 LRPAP1 LRTOMT LYZ MAD2L2 MAGOH MAL2 MANF MAP1LC3A MAP1LC3B MARCKSL1 MDH1 MDK MEAF6 MED30 METTL27 METTL5 MIA MIA2 MOB1A MORN2 MORN5 MRPL20 MRPL33 MRPL57 MRPS16 MRPS33 MTCH1 MTLN MYCBP MYL12A MYL12B NADK NDUFA1 NDUFB3 NEU1 NICOL1 NMU NPC2 NPHP1 NQO1 NT5C3A NTMT1 NUCB2 NUDT2 OARD1 OSTC OTUB1 PACRG PARK7 PCSK1N PDE4C PDIA4 PDIA6 PDZD11 PFN2 PGRMC1 PI3 PIERCE1 PKIG PLAAT3 PLAC8 PLEKHB1 PLTP POMP PPCS PPDPF PPIL6 PPP1R1B PPP1R7 PRELID3B PRR15L PRSS3 PRSS33 PSAP PSENEN PSMA3 PSMB3 PSMG2 PSORS1C2 PTPRN2 RAB11A RAB1A RAB40B RAB5C RABAC1 RALA RAMAC RAMP1 RARRES1 RBCK1 RBIS RCN1 REG4 RER1 RIDA RNASE1 RNASE12 RNASET2 ROMO1 RPL22 RPL23A RPL36AL RPL39 RPP25L RPS13 RPS25 RPS29 RSPH1 RTN3 RUVBL1 S100A10 S100A4 SAP18 SCG5 SCOC SCP2 SDCBP2 SDF4 SDHD SELENOH SELENOS SELENOT SIGMAR1 SLC25A39 SLC39A4 SLC44A1 SLC44A4 SLC75A1 SMIM19 SMIM22 SMIM30 SMKR1 SNRPC SPA17 SPAG16 SPCS1 SPINK4 SPINT2 SPMIP6 SPR SRP9 SRSF5 SSB SSR4 SSU72 ST14 STARD10 STOML2 SUMO1 SVBP TADA3 TATDN1 TFDP1 TFF1 TFF2 TFF3 TM9SF2 TMBIM1 TMBIM6 TMED2 TMED3 TMEM107 TMEM176A TMEM176B TMEM179B TMEM258 TMEM45B TMEM54 TMEM59 TMEM68 TMEM9 TMEM91 TPD52 TPM2 TPPP3 TPT1 TRAF4 TSG101 TSPAN11 TSPAN3 TSPAN33 TSPAN8 TTC32 TUBB4B TXNDC12 TXNL1 UBAC2 UBB UBE2A UBE2J2 UBE2K UCHL3 UNC119B UQCRB VAMP3 VAMP8 VCF2 VCP VDAC3 VPS29 VTI1B WDR11 WDR45B WDR46 YWHAQ ZNF487 ZNHIT1
Column: 12920_2024_1859_MOESM1_ESM.xlsx-Table_S1-Unnamed_21

Genes (297): ACAT2 ACO2 ACOX2 AFM AK2 AK6 AKIRIN1 AKR1C2 ALDH3A1 AP1M2 AP1S1 ASRGL1 ATF4 ATP2B1 ATP5F1A ATP5F1B ATP5F1C ATP5F1D ATP5F1E ATP5IF1 ATP5MC1 ATP5MC2 ATP5MC3 ATP5ME ATP5MF ATP5MG ATP5MJ ATP5MK ATP5PB ATP5PD ATP5PF ATP5PO BAX BEST1 BIN1 BOLA3 BUD23 CACYBP CALM3 CAPZA1 CBR1 CCDC34 CCNQ CCT4 CDC20 CDKN3 CEBPG CEBPZOS CENPX CEP15 CEP20 CFAP298 CISD1 CLPTM1L CMC1 COA6 COPE COPS9 COXFA4 CRELD2 CRIPT CSKMT CYP4F3 CYRIB DCUN1D5 DDC DDX39A DEF8 DESI1 DKC1 DMAC1 DPH3 DRAP1 DYNLL1 EBNA1BP2 ECI2 EEF1AKMT4 EEF1E1 EI24 EIF3D EIF3K EIF5A ELOB ELOC ELP5 ERG28 F12 FAAP20 FAM133A FTL G6PD GADD45GIP1 GCLC GET1 GLRX2 GLRX5 GSTM3 GTF3C6 GULP1 HAX1 HBA1 HBA2 HGD HIKESHI HMGN1 HNRNPA0 HNRNPA2B1 HSPBP1 IER3IP1 IFRD2 IFT25 IFT27 ILF2 IMPDH1 ISCU ITGAE ITGB1BP1 JPT1 KXD1 LGALS12 LSM1 LSM2 LSM3 LSM4 LSM5 LSM8 MAFG MAGEA6 MAGOH MAGOHB MCRIP2 MDH2 METTL26 MGST3 MIB2 MMP24OS MPC2 MPST MRPL11 MRPL18 MRPL3 MRPL34 MRPL42 MRPL57 MRPS15 MRPS18C MT-ATP6 MT-CO1 MT-CO2 MT-CO3 MT-CYB MT-ND1 MT-ND2 MT-ND3 MT-ND4 MT-ND4L MT-ND5 MT-ND6 MTCH2 MTLN MYDGF MYL6 NAXE NBDY NCBP2 NDUFA12 NDUFA7 NDUFAB1 NDUFAF8 NDUFB6 NDUFB7 NDUFB8 NDUFS5 NDUFV2 NOP53 NPTX2 NQO2 NSMCE4A NTS NUDC NUDT1 ODC1 ORMDL1 PAFAH1B3 PALLD PAXX PCBP1 PCLAF PDCD2 PF4 PFDN6 PHF14 PHF5A PHGDH PHKG1 PLPP5 POLR2F POLR3H POPDC3 PRELID3B PRPF31 PRR13 PSAT1 PSMA2 PSMA5 PSMB2 PSMC4 PSMD14 PSMD8 PSMG1 PTS RAB10 RAB5IF RACK1 RAD23A RAMAC RBX1 REX1BD RNASEH1 RPL26L1 RPL39L RPS17 RTL8A RTL8C RTRAF RWDD1 SAR1B SDF2L1 SDHAF3 SEC22B SELENOF SELENOH SELENOK SELENOM SELENOP SELENOS SELENOT SELENOW SEM1 SF3B5 SF3B6 SFPQ SLC25A33 SLC51B SLIRP SMIM10L1 SMIM26 SMIM30 SNRPA1 SNU13 SNX31 SPP1 SPRYD7 SPX SRP19 SRSF10 SSBP1 STMP1 SUMO3 SVIP TCP1 TDP2 TGIF1 TIMM10 TIMM17A TIMM50 TIMP3 TIPRL TMBIM4 TMEM106C TMEM14A TMEM14B TPRKB TRABD TRAPPC2L TRIM28 TRIR TRMT112 TRNP1 TUBA1B TUBA1C TXN2 TYMS UBE2N UBE2S UCHL1 UFD1 UGT1A1 UQCC3 UQCR11 URI1 USE1 UTP11 VBP1 YBX1 YIF1A YWHAH
Column: 12920_2024_1859_MOESM1_ESM.xlsx-Table_S1-Unnamed_42

Genes (54): ANLN ANP32E AURKA AURKB BIRC5 BUB1 CBX5 CCNB2 CDC20 CDC25C CDCA2 CDCA3 CDCA8 CDK1 CENPA CENPE CENPF CKAP2 CKAP2L CKAP5 CKS1B CKS2 CTCF DLGAP5 ECT2 G2E3 GAS2L3 GTSE1 HJURP HMGB2 HMMR JPT1 KIF11 KIF20B KIF23 KIF2C LBR MKI67 NCAPD2 NDC80 NEK2 NUF2 NUSAP1 PIMREG PSRC1 RANGAP1 SMC4 TACC3 TMPO TOP2A TPX2 TTK TUBB4B UBE2C
Column: 12920_2024_1859_MOESM1_ESM.xlsx-Table_S4-Supplementary_Table_4_Scoring_gene_list_of_hepatobiliary_tumor_organoids_by_scRNA-seq

Genes (43): ATAD2 BLM BRIP1 CASP8AP2 CCNE2 CDC45 CDC6 CDCA7 CENPU CHAF1B CLSPN DSCC1 DTL E2F8 EXO1 FEN1 GINS2 GMNN HELLS MCM2 MCM4 MCM5 MCM6 MSH2 NASP PCNA POLA1 POLD3 PRIM1 RAD51 RAD51AP1 RFC2 RPA2 RRM1 RRM2 SLBP TIPIN TYMS UBR7 UHRF1 UNG USP1 WDR76
Column: 12920_2024_1859_MOESM1_ESM.xlsx-Table_S4-Unnamed_1

Genes (8): ITGA5 ITGA6 LAMC2 MMP1 MMP2 MMP3 TGFBI VIM
Column: 12920_2024_1859_MOESM1_ESM.xlsx-Table_S4-Unnamed_2

Genes (21): CLDN1 CLDN4 CLDN7 EPCAM KLK10 KLK11 KLK5 KLK6 KLK7 KLK8 KLK9 KRT16 KRT17 KRT6A KRT6B KRT6C KRT75 S100A7 S100A8 S100A9 SPRR1B
Column: 12920_2024_1859_MOESM1_ESM.xlsx-Table_S4-Unnamed_3

Genes (391): ABCF1 ACTG1 ADM AGFG1 AGR2 AIP AKR1B10 AKR1C1 AKR1C2 AKR1C3 AKR7A2 ALCAM ALDH1A3 ALDOA ALDOC ALKBH7 ANGPTL4 ANXA2 APOBEC3C ARL4C ARLN ATF4 ATP1A1 ATP1B1 ATP1B3 ATP5MJ ATP6V0B AZGP1 B4GALT1 BHLHE40 BIRC5 BNIP3L BOLA3 BRI3 BSG BTG1 BZW1 C11orf24 C1orf56 C3 C4orf36 CA9 CALCOCO2 CASP14 CAV1 CBX5 CCDC25 CCL20 CCNB1 CCND1 CD14 CD46 CD59 CD9 CD99 CDC20 CDKN2A CDKN3 CEBPD CENPH CENPW CETN2 CFL1 CHORDC1 CIB1 CITED2 CKS1B CLDN3 CMAS CMSS1 CMTM6 CNN3 CORO1B COX17 COX20 CP CRIP2 CSNK1D CSTA CSTB CTNNB1 CTSC CTSD CTTN CWC15 CYBA DARS1 DDOST DEFB1 DENR DHCR7 DHRS3 DKK1 DNAJC8 DPCD DUSP1 EBP EGLN3 EHD2 EHF EIF1 EIF2A EIF2S2 EIF3J EIF4A2 EIF4EBP1 EIF5 ELF3 EMP3 ENO1 EPCAM EREG ERG28 ERO1A ERRFI1 ESF1 ETS2 FABP5 FAM13A FAM162A FBXO32 FDFT1 FDPS FKBP3 FLOT1 FOS FRA10AC1 FSCN1 FTH1 FTL FXYD3 FYB1 G0S2 G6PD GADD45A GADD45B GAPDH GCNT3 GLUL GNAI2 GOLGB1 GPI GPRC5A GSN GSR H1-2 H2AC8 H2BC5 HILPDA HLA-A HLA-B HLA-C HMGA1 HMGB1 HMGB2 HNRNPA2B1 HNRNPDL HNRNPH1 HPCAL1 HSP90AB1 HSP90B1 HSPB1 IAH1 ID1 IDH3G IER3 IFI27L2 IFT25 IGBP1 IGFBP3 IGFBP4 IL20RB INHBA INSIG2 IRS2 ITGA6 ITGB4 ITM2B KISS1R KLK6 KNOP1 KRT15 KRT18 KRT19 KRT5 KRT6A KRT8 KRT81 LAMP2 LCN2 LDHA LGALS1 LMAN1 LMTK3 LOX LPIN2 LRP1 LRRFIP1 LSM3 LSM5 LY6D MAOA MB METRN MFF MGST1 MKNK2 MLF1 MMAB MRPL47 MRPS6 MSMO1 MT1E MT1X MT2A MVD MVK MYBPC1 MYC MYL12A NAMPT NDRG1 NDUFA1 NDUFAF2 NDUFB9 NDUFC2 NEU1 NME1 NOPCHAP1 NPC2 NUPR1 OSER1 OST4 P2RX4 P4HA1 P4HB PCBP2 PDXK PEG10 PEPD PERP PFDN4 PGAM1 PGK1 PHLDA1 PIM3 PIN4 PITX1 PKP2 PLIN2 PNRC1 POLR1D PPIL3 PPP1CB PPP1CC PPP1R14B PRDX1 PRSS23 PSAP PSCA PSMA4 PTGES PTMS PTPN2 PTTG1 QPRT QSOX1 RAB10 RABAC1 RAD21 RAI14 RAN RDX RND3 RPA3 RPL21 RPL31 RPL41 RPS2 RPS27 RPS27L RPS28 RSF1 RTF1 RTN4 RWDD1 S100A14 S100A16 S100A2 S100A4 S100A8 S100A9 SAA1 SAMSN1 SAT1 SCD SCNN1A SCPEP1 SDC1 SERF2 SERINC2 SERINC3 SERPINA1 SET SH3BGRL3 SH3GL1 SH3GLB1 SIAH2 SLC16A3 SLC25A37 SLC2A1 SLC75A1 SLCO1B3 SLCO4A1 SLPI SMAP1 SNRNP27 SNRPB SNRPD1 SNRPD2 SNRPE SNRPF SOD2 SPAG4 SPCS2 SPINT1 SPRR1B SPTSSA SQLE SQSTM1 SRCAP SRD5A3 SREK1IP1 SRRM1 SRSF3 SRSF7 STK39 STMN1 SUMF2 SYF2 TACSTD2 TAF1D TAX1BP1 TCEAL4 TECR TFCP2L1 TIMP1 TINAGL1 TKT TM4SF1 TMED10 TMEM123 TMEM165 TMEM59 TMSB4X TNIP1 TOP1 TPD52 TPI1 TPRKB TRIM29 TRMT10C TSC22D1 TSC22D3 TSLIG1 TSPAN1 TTC1 TUBA1B TXNIP UBC UBE2S UBTD1 UGP2 UPP1 UQCRB VEGFA VPS29 WASF2 WDR54 WFDC2 YBEY YBX1 YBX3 ZBTB16 ZC3H15 ZCCHC17 ZFP36L1 ZKSCAN1 ZMYND8 ZNF277 ZNF581
Column: 12920_2024_1859_MOESM1_ESM.xlsx-Table_S10-Supplementary_Table_10_Intra-tumor_differential_gene_expression_analysis_in_different_hepatobiliary_tumor_organoids

Genes (1385): ABCB1 ABHD12 ACAA1 ACADVL ACO2 ACOT13 ACP1 ACSL1 ACTB ACTG1 ADI1 ADIRF ADISSP ADM ADRM1 AFM AFMID AGR2 AGT AGXT AHCY AIMP1 AK1 AK2 AKAP12 AKR1A1 AKR1B1 AKR1B10 AKR1C1 AKR1C2 AKR1C3 AKR7A2 AKR7A3 ALB ALDH1A1 ALDH2 ALDH3A1 ALDOA ALDOB ALDOC ALKBH7 AMBP AMFR ANAPC11 ANAPC16 ANG ANGPTL4 ANKRD10 ANXA1 ANXA2 ANXA4 AP1S1 AP2S1 AP3S1 APEX1 APOA1 APOA2 APOA4 APOC1 APOC3 APOE APOL1 APRT ARF1 ARF3 ARF4 ARF5 ARF6 ARGLU1 ARL6IP1 ARL6IP4 ARLN ARPC1A ARPC2 ARPC3 ASL ATF3 ATF4 ATP1A1 ATP1B1 ATP5F1A ATP5F1B ATP5F1C ATP5F1D ATP5F1E ATP5IF1 ATP5MC1 ATP5MC3 ATP5ME ATP5MF ATP5MJ ATP5MK ATP5PB ATP5PD ATP5PF ATP5PO ATP6V0B ATP6V0E1 ATP6V1F ATP6V1G1 ATRAID AUP1 AURKAIP1 AZGP1 B2M B3GNT5 B4GALT1 BACE2 BANF1 BAX BBC3 BBLN BCAM BCAP31 BCAT2 BCL2L1 BCL3 BEST1 BEX1 BEX3 BHLHE40 BID BIRC3 BIRC5 BLVRB BMP2 BNIP3L BOLA3 BPIFB1 BRD2 BRI3 BRK1 BSG BST2 BTF3 BTG1 BUD23 BUD31 C11orf58 C12orf57 C17orf75 C19orf81 C1QBP C1orf122 C1orf56 C2 C2orf68 C3 C8orf82 CA12 CA9 CACYBP CALM1 CALM2 CALR CALU CAMK2N1 CAMLG CANX CAPZA1 CAV1 CBR1 CBX3 CCDC107 CCDC124 CCK CCL14 CCL20 CCN2 CCNDBP1 CCNI CCNL1 CCT2 CCT3 CCT4 CCT5 CCT7 CCT8 CD151 CD320 CD47 CD59 CD63 CD70 CD9 CDA CDC26 CDC34 CDC37 CDC42 CDC42SE1 CDH17 CDK2AP2 CDK4 CDKN1A CDKN2A CEBPB CEBPD CENPH CENPM CENPN CENPV CENPW CERK CES1 CES2 CFB CFDP1 CFH CFL1 CHCHD1 CHCHD10 CHCHD2 CHCHD3 CHLSN CHMP1B CHMP2A CHMP5 CHPT1 CHURC1 CIAO2B CIB1 CIRBP CISD1 CISD3 CKB CKLF CKS1B CKS2 CLDN4 CLDN7 CLEC11A CLIC1 CLTA CLU CMC1 CMC2 CMSS1 CNBP CNFN CNIH4 COA1 COA3 COA5 COA6 COMMD3 COMMD4 COMMD6 COPE COPRS COPS6 COPS9 COQ10B COX20 COX4I1 COX5A COX5B COX6A1 COX6B1 COX6C COX7B COX7B2 COX7C COX8A COXFA4 COXFA4L2 COXFA4L3 CP CPD CREG1 CSNK2B CSRNP1 CST1 CST11 CST3 CSTB CSTPP1 CTDNEP1 CTNNB1 CTSB CTSD CTSS CTTN CUTA CXADR CXCL8 CYB5A CYC1 CYCS CYP2D6 CYP3A5 CYSTM1 DAD1 DAP3 DBI DCTN3 DCXR DDIT3 DDOST DDRGK1 DDT DDX18 DECR1 DGCR2 DGUOK DMKN DNAJA1 DNAJB1 DNAJB6 DNAJB9 DNAJC15 DNAJC19 DNPH1 DPM2 DPY30 DPYSL2 DRAP1 DSG2 DSP DSTN DTYMK DUSP1 DUSP5 DUSP6 DUT DYNLL1 DYNLRB1 DYNLT1 EBNA1BP2 EBP EBPL ECH1 ECHS1 ECI2 EDF1 EEF1A1 EEF1AKMT1 EEF1B2 EEF1D EFNA1 EFNA5 EFNB2 EGLN1 EGLN2 EGLN3 EGR1 EID1 EIF1 EIF1B EIF2S2 EIF2S3 EIF3E EIF3G EIF3I EIF3K EIF3L EIF4A1 EIF4A2 EIF4EBP1 EIF4H EIF5 EIF5A EIF5A2 EIF5AL1 EIF5B EIF6 ELF3 ELOB ELOC ELOVL5 EML4 EMP3 ENO1 ENY2 EPCAM EPHA2 EPHX1 ERCC1 ERGIC1 ERGIC3 ERH ERI3 ERLEC1 ERO1A ERP29 ERRFI1 ESD ESYT2 ETFA ETFB ETHE1 ETS2 EXOSC5 EZR F11R FABP5 FABP6 FAM162A FAM50A FASN FAU FBL FBXL15 FBXO10 FCGBP FCGRT FDFT1 FDPS FGA FGF19 FGL1 FIBP FIS1 FKBP11 FKBP1A FKBP2 FKBP3 FKBP4 FLAD1 FLNB FN1 FOSB FOSL2 FOXO3 FRMD4B FTH1 FTL FUNDC2 FXYD1 FXYD3 FXYD5 G0S2 G6PD GADD45A GADD45B GADD45GIP1 GAGE2D GAPDH GC GCHFR GCSH GDF15 GET1 GGCT GGH GHITM GLO1 GLRX GLS GMDS GNAS GNB1 GNG4 GNG5 GOLIM4 GPI GPRC5A GPX1 GPX2 GPX3 GRHPR GRN GSTA1 GSTA2 GSTK1 GSTM3 GSTO1 GSTP1 GTF2H5 GUK1 H1-10 H1-2 H2AC18 H2AC8 H2AZ2 H2BC12 H2BC5 H3-3A H3-3B H4C3 H4C8 HACD3 HADHB HAT1 HCFC1R1 HDAC2 HERPUD1 HES1 HEXB HGD HIGD1A HINT1 HLA-A HLA-B HLA-C HLA-DQB1 HMGA1 HMGB1 HMGCS1 HMGN2 HMGN3 HMOX1 HNF4A HNRNPA1 HNRNPA2B1 HNRNPA3 HNRNPAB HNRNPC HNRNPDL HNRNPF HNRNPH1 HNRNPR HPRT1 HRCT1 HSBP1 HSD17B10 HSD17B2 HSP90AA1 HSP90AB1 HSP90B1 HSPA1A HSPA1B HSPA4 HSPA5 HSPA8 HSPB1 HSPD1 HSPE1 HTATIP2 IAH1 ID1 IDH1 IDH3B IDI1 IER2 IER3 IER5 IFI27 IFI27L2 IFITM2 IFITM3 IFNGR2 IFT25 IGF1R IGFBP2 IGFBP3 IGFBP4 IGFBP5 IK IL32 ILF2 IMP4 IMPDH2 INSIG1 INSIG2 INSR IP6K2 IRF2BP2 IRS2 ISCU ISOC2 ITGAE ITGB1 ITGB1BP1 ITGB3BP ITIH2 ITM2A ITM2B ITM2C JAGN1 JOSD1 JOSD2 JPT1 JUN JUNB JUND KCNK1 KCNK9 KDM6B KIAA2013 KLF10 KLF4 KLF5 KLF6 KLHL21 KLK1 KRT10 KRT18 KRT19 KRT8 KRT81 KRT82 KRT83 KRTCAP2 KTN1 LAMB3 LAMP2 LAMTOR1 LAMTOR3 LAMTOR5 LAPTM4A LAPTM4B LCN2 LDHA LDHB LDLR LEAP2 LGALS3 LGALS3BP LGALS4 LGI4 LGMN LMAN1 LMAN2 LMBRD1 LMO7 LPCAT1 LPIN2 LRPAP1 LRRC59 LSM10 LSM2 LSM3 LSM4 LSM5 LSM7 LSR LY6E LYZ MACROH2A1 MAF1 MAL2 MALSU1 MANF MAOA MAP1LC3B MAP2K3 MAPK6 MARCKS MARCKSL1 MCL1 MCM7 MCRIP2 MCUB MDH1 MDH2 MDK MDM4 ME1 MEA1 METAP2 METTL23 METTL26 METTL5 MFGE8 MGST1 MGST2 MGST3 MICOS10 MICOS13 MIDN MIEN1 MIF MKKS MKNK2 MLF2 MORF4L2 MRFAP1 MRGBP MRPL12 MRPL13 MRPL14 MRPL16 MRPL18 MRPL2 MRPL20 MRPL21 MRPL22 MRPL23 MRPL24 MRPL27 MRPL36 MRPL4 MRPL42 MRPL43 MRPL47 MRPL51 MRPL52 MRPL55 MRPL57 MRPS12 MRPS14 MRPS15 MRPS21 MRPS33 MRPS34 MRPS35 MRPS6 MSMB MT1A MT1E MT1X MT2A MTCH1 MTCH2 MTDH MTX1 MUC1 MUC5AC MUC5B MVP MXD1 MYADM MYC MYDGF MYH9 MYL12A MYL12B MYL6 MZT2A N4BP2L2 NAA10 NAA20 NAA38 NAMPT NANS NAP1L1 NASP NAT14 NAXE NDRG1 NDUFA1 NDUFA11 NDUFA12 NDUFA13 NDUFA2 NDUFA3 NDUFA6 NDUFA8 NDUFAB1 NDUFAF2 NDUFAF3 NDUFAF4 NDUFB1 NDUFB10 NDUFB11 NDUFB2 NDUFB3 NDUFB4 NDUFB5 NDUFB6 NDUFB7 NDUFB9 NDUFC2 NDUFS2 NDUFS3 NDUFS5 NDUFS6 NDUFS7 NDUFS8 NDUFV1 NDUFV2 NDUFV3 NEDD8 NEDD9 NENF NEU1 NFE2L2 NFKBIA NFKBIL1 NHP2 NICOL1 NMB NME1 NME3 NME4 NOP10 NOP53 NOP58 NOSIP NOVA1 NPC2 NPM1 NPW NQO1 NR4A1 NRN1 NSA2 NTMT1 NTS NUCB1 NUCB2 NUCKS1 NUCLEOLIN NUDC NUDT1 NUDT5 NUPR1 NXPH4 OAT OAZ1 OLA1 ORAI3 ORM1 ORM2 ORMDL2 OSTC OXLD1 P4HA1 P4HB PA2G4 PABPC1 PAFAH1B3 PAG1 PARD6B PARK7 PARM1 PAXX PCBD1 PCLAF PDCD5 PDCD6 PDHA1 PDHB PDIA3 PDIA6 PEA15 PEBP1 PERP PET100 PFDN2 PFDN6 PFN1 PGC PGD PGK1 PGLS PGP PHB1 PHB2 PHLDA1 PHLDA2 PHPT1 PIGP PIGR PIH1D1 PIN1 PKM PLAAT3 PLAAT4 PLAUR PLD3 PLEKHJ1 PLK2 PLLP PLOD2 PLP2 PLXNB2 PMAIP1 PMF1 PNKD PNPLA2 PNRC1 POLD2 POLD4 POLE4 POLR1D POLR2H POLR2I POLR2J POLR2K POLR2L POLR3G POMP PON2 POP7 POR PPARGC1A PPDPFL PPIA PPIB PPIH PPM1N PPP1CA PPP1CB PPP1R15A PPP1R15B PPP1R1B PPP2CB PPP2R2A PPP4C PRAC1 PRAP1 PRDX1 PRDX2 PRDX3 PRDX4 PRDX5 PRDX6 PRELID1 PRMT1 PRSS23 PSAP PSCA PSENEN PSMA1 PSMA3 PSMA4 PSMA5 PSMA7 PSMB1 PSMB11 PSMB2 PSMB3 PSMB5 PSMB6 PSMB7 PSMB8 PSMB9 PSMC4 PSMC5 PSMD14 PSMD4 PSMD7 PSMD8 PSME1 PSME2 PSMG2 PSMG3 PTGR1 PTMA PTMS PTP4A1 PTPRF PTTG1 PTTG1IP PUDP PYURF QSOX1 RAB11A RAB17 RAB1A RAB40B RAB5C RABAC1 RAC1 RACK1 RAD23A RAMP1 RAN RANBP1 RAP2B RARRES2 RASD1 RBBP7 RBCK1 RBIS RBM3 RBM39 RBM42 RBM8A RBP4 RBX1 RELA RER1 REXO2 RGS10 RHEB RHOA RHOB RHOC RHOF RNASEH2A RNASEH2C RND3 RNF128 RNF181 RNF7 RNH1 ROMO1 RPA3 RPAIN RPL10 RPL10A RPL12 RPL13 RPL15 RPL18 RPL19 RPL21 RPL22 RPL22L1 RPL23A RPL26 RPL26L1 RPL27A RPL28 RPL29 RPL3 RPL30 RPL31 RPL32 RPL35 RPL35A RPL36 RPL36A RPL36AL RPL37A RPL38 RPL39 RPL39L RPL4 RPL5 RPL6 RPL7 RPL7A RPL8 RPLP0 RPLP1 RPLP2 RPN2 RPS10 RPS11 RPS12 RPS13 RPS14 RPS16 RPS18 RPS19 RPS19BP1 RPS2 RPS20 RPS21 RPS23 RPS24 RPS25 RPS26 RPS27 RPS27A RPS27L RPS3 RPS3A RPS4X RPS5 RPS6 RPS7 RPS8 RPS9 RPSA RPSA2 RRAGD RRAS RRM2 RSL1D1 RSRC1 RTL8A RTN3 RUVBL2 S100A10 S100A11 S100A13 S100A14 S100A16 S100A4 S100A6 S100A9 S100P SAP18 SARAF SAT1 SAT2 SCAND1 SCARB1 SCCPDH SCD SDC1 SDC4 SDCBP2 SDF2L1 SDF4 SDHA SDHB SDHC SDHD SEC11A SEC11C SEC61B SEC61G SEC62 SEL1L SELENBP1 SELENOH SELENOK SELENOM SELENOP SELENOS SELENOW SERP1 SERPINA1 SERPINA11 SERPINA12 SERPINB1 SERPINE1 SERTAD1 SET SF3B5 SF3B6 SFN SFPQ SGMS2 SH3BGRL3 SIGMAR1 SIKE1 SIVA1 SKA2 SKP1 SLC12A2 SLC16A3 SLC20A1 SLC25A1 SLC25A18 SLC25A3 SLC25A31 SLC25A39 SLC25A5 SLC25A51 SLC25A6 SLC27A5 SLC2A1 SLC2A11 SLC38A2 SLC39A1 SLC39A4 SLC3A2 SLC40A1 SLC67A1 SLC6A6 SLC6A8 SLC7A7 SLIRP SLPI SMIM24 SMIM30 SMIM7 SNRNP25 SNRNP70 SNRPA1 SNRPB SNRPB2 SNRPC SNRPD1 SNRPD2 SNRPD3 SNRPE SNRPF SNRPG SNU13 SNX3 SOD1 SOD2 SON SOWAHC SOX4 SOX9 SPCS1 SPINK1 SPINK4 SPINT2 SPSB3 SQLE SQSTM1 SRI SRM SRP14 SRRM1 SRSF3 SRSF6 SS18L2 SSB SSBP1 SSNA1 SSR2 SSR3 SSR4 SSRP1 STC1 STK11 STK16 STMN1 STOML2 STUB1 SUB1 SUCLG1 SULT1A1 SUMF2 SUMO1 SUMO2 SUMO3 SWI5 SYNGR2 TAF10 TAF9 TAGLN2 TALDO1 TAPBP TBCA TBCB TCEA1 TCEAL9 TCIM TECR TES TESC TF TFDP1 TFF1 TFF2 TFF3 TGFB1 TGIF1 THAP4 THOC7 TIMM10 TIMM13 TIMM17A TIMM50 TIMM9 TIMP1 TK1 TKT TKTL1 TM4SF1 TM4SF4 TM4SF5 TM9SF2 TM9SF3 TMA7 TMBIM1 TMED10 TMED2 TMED3 TMED4 TMED9 TMEM106C TMEM120B TMEM123 TMEM141 TMEM147 TMEM14A TMEM14B TMEM160 TMEM176A TMEM176B TMEM205 TMEM208 TMEM248 TMEM256 TMEM45A TMEM45B TMEM59 TMEM70 TMSB10 TMSB4X TNFRSF12A TNNI3 TNNT1 TNS1 TOMM5 TOMM7 TP53 TPI1 TPM3 TPM4 TPRKB TPT1 TRAPPC1 TRAPPC11 TRAPPC12 TRAPPC4 TRAPPC6A TRIB1 TRIB3 TRMT112 TSC22D1 TSC22D2 TSC22D3 TSLIG1 TSPAN1 TSPAN8 TSPO TST TSTD1 TTC1 TTR TUBA1B TUBA1C TUBA4A TUBB TUBB1 TUBB4B TUFM TUSC3 TXN TXN2 TXNDC17 TXNIP TYMP TYMS U2AF1 U2SURP UAP1 UBA52 UBB UBC UBE2B UBE2C UBE2H UBE2K UBE2L3 UBE2M UBE2S UBE2T UBE2V2 UBL5 UBR4 UBXN1 UBXN4 UFD1 UGDH UGP2 UGT2B11 UGT2B15 UPP1 UQCC2 UQCC3 UQCRB UQCRC1 UQCRC2 UQCRFS1 UQCRH UQCRQ USP53 UXT VCP VDAC2 VEGFA VKORC1 VMA21 VMP1 VPS28 VPS29 VTN WDR11 WDR83OS WEE1 WFDC2 WTAP XRCC6 YBX1 YIF1A YOD1 YPEL3 YPEL5 YTHDF2 YWHAB YWHAE YWHAZ ZC3H12A ZC3H15 ZDHHC12 ZDHHC4 ZFAND2A ZFAND5 ZFAND6 ZFP36 ZMAT2 ZMAT5 ZNF207 ZNF511 ZNF524 ZNF581 ZNF593 ZNF703 ZNF706 ZNHIT1
Column: 12920_2024_1859_MOESM1_ESM.xlsx-Table_S10-Unnamed_7

Paper: PMC11036587 (part 1 of 2)
